Gene lists read by software from the paper's tables and supplementary files (Rummagene). Names were converted to human gene symbols, whatever the organism studied; row order is not kept.

Genes (10): COMTD1 CRH DLG4 MC3R NPY OPRK1 OPRM1 OXT OXTR TBP
Column: genes-16-00203.nxml-Table_1-Housekeeping_Genes

Genes (5): COMTD1 CRH MC3R NPY OXT
Column: genes-16-00203.nxml-Table_2-Gene

Paper: PMC11855024
